Source: Rummagene, which extracts columns of genes from supplementary tables. Genes are given as human symbols even where the study used another organism, and not in the table's order.

Genes (5): F12, F2, F5, F8, MAMLD1
Column: genes-12-01448.nxml--Patient_ID
Caption: indels in the Malay CRC candidate genes CDK11B, CCDC144NL, GOLGA8R. MAFA, MUC6, and PRIM2 (**Table 4**)  Insertions and deletions identified in the seven whole-genome samples of CRC patientsCDK11BCCDC144NLGOLGA8RMAFAMUC6PRIM2

Paper: PMC8471947
